Paper: PMC12419843
Source: Rummagene, which extracts columns of genes from supplementary tables. Genes are given as human symbols even where the study used another organism, and not in the table's order.

Column: ACEL-24-e70141-s002.xlsx-Figure_1-Unnamed_5
Genes (633): ABCA1, ABHD10, ABHD12, ABHD16A, ACAA2, ACAD10, ACAD11, ACAD8, ACADVL, ACAT1, ACBD5, ACO2, ACOT13, ACOT7, ACOT8, ACOT9, ACOX1, ACOX3, ACP2, ACP6, ACSF2, ACSF3, ACSL1, ADAM17, ADAMTS1, ADPGK, AFG3L2, AGK, AGPAT1, AGRN, AIFM1, AK1, AK2, AK3, AK4, AKAP12, AKR1B1, ALDH1B1, ALDH2, ALDH4A1, ALDH6A1, ALG2, ANO10, APOB, APP, ARHGAP1, ARL1, ARL6IP5, ARL8A, ARL8B, ARMC10, ARMCX3, ARSA, ARSB, ASAH1, ATAD1, ATL1, ATP13A1, ATP5F1A, ATP5F1B, ATP5F1C, ATP5F1D, ATP5ME, ATP5MF, ATP5MG, ATP5MK, ATP5PB, ATP5PD, ATP5PF, ATP5PO, ATP6AP1, ATP6V0A1, ATP6V0C, ATP6V0D1, ATP6V1C1, ATP6V1E1, ATP6V1F, ATP6V1H, ATP9A, B2M, B3GALT6, B3GAT3, B4GALT7, B4GAT1, BAK1, BASP1, BCAP31, BCAT2, BCKDHA, BCKDHB, BCL2L13, BCS1L, BNIP3, BNIP3L, BPHL, BST2, CALHM5, CAPN5, CAV1, CCDC127, CCDC51, CCDC90B, CCN2, CD68, CD82, CDIPT, CDS2, CHCHD3, CHID1, CHPF, CISD1, CKAP4, CLCN7, CLN3, CLPB, CLPTM1L, CMAS, CMC1, CNP, CNPY4, COL4A1, COMT, COMTD1, COQ8A, COQ9, COX15, COX5A, COX5B, COX6B1, COX6C, COX7A2, COX7A2L, CP, CPT2, CRAT, CREG1, CRELD1, CS, CSGALNACT2, CST3, CTSA, CTSB, CTSD, CUL5, CYB5A, CYB5R1, CYB5R3, CYC1, CYCS, DBT, DCAKD, DCN, DECR1, DECR2, DGUOK, DHRS1, DHRS7, DHRS7B, DIABLO, DIPK1A, DLD, DLST, DNAJB4, DNAJC11, DNASE2, DOLK, DOLPP1, DPM1, DPP7, DUSP3, DYSF, EARS2, ECH1, ECHS1, ECI1, ECI2, EDIL3, EHD2, ELMOD2, EMILIN1, ENDOD1, EPHX1, ERAP1, ERGIC1, ERGIC2, ERGIC3, ERLEC1, ERLIN2, ERP44, ETFA, ETFB, ETFDH, ETHE1, EXD2, EXOG, EXTL2, FADS3, FAF2, FAHD1, FAM162A, FAM20B, FAM234A, FAS, FAT1, FBN1, FBN2, FDXR, FECH, FIS1, FKBP10, FKBP14, FKBP7, FKBP9, FLOT2, FN1, FRMD8, FTH1, FUNDC2, GAA, GALNS, GALNT2, GALNT7, GAS6, GBA1, GFM2, GGT7, GHDC, GHITM, GLA, GLCE, GLOD4, GM2A, GNPDA1, GNS, GOLGA2, GOLGA5, GOLGB1, GOLT1B, GOT2, GPNMB, GPR108, GPR180, GPX4, GRHPR, GRN, GSTK1, GXYLT1, H1-0, HADHA, HADHB, HAGH, HARS2, HEXA, HIBADH, HIBCH, HINT2, HK1, HK2, HMGCL, HNRNPH2, HSD17B10, HSD17B12, HSD17B4, HSD17B8, HSDL2, HSPG2, HTRA1, HTRA2, IARS2, IBA57, ICAM1, IDH3A, IDH3B, IDH3G, IFI35, IFIT1, IFITM3, IGFBP5, IGSF8, IKBIP, IMMT, ISCA2, ISCU, ISG15, ITFG1, ITGA2, ITM2B, ITM2C, IVD, JUP, KCTD12, KGD4, LACTB, LACTB2, LAMB2, LAMP1, LAMP2, LAMTOR1, LAP3, LETM1, LETMD1, LGALS3BP, LGALS9, LMBRD1, LOX, LPCAT3, LRP1, LRRC17, LYPLA1, LYPLAL1, LYRM4, MACROD1, MAN1B1, MAN2A1, MAN2B1, MANBA, MAVS, MBOAT7, MCCC1, MCCC2, MCFD2, MCU, MDH2, MFF, MFGE8, MFSD1, MGAT1, MGAT2, MGAT5, MGLL, MGST1, MGST3, MICOS13, MID1, MIMS1, MINPP1, MLEC, MLYCD, MMP2, MMUT, MOGS, MOXD1, MPC1, MPST, MPV17, MRPS11, MRPS26, MTARC2, MTCH1, MTCH2, MTFR1L, MTX2, MXRA7, NAALAD2, NAGA, NAGLU, NAXD, NAXE, NCEH1, NDFIP1, NDST1, NDUFA10, NDUFA11, NDUFA12, NDUFA13, NDUFA2, NDUFA5, NDUFA7, NDUFA8, NDUFA9, NDUFAB1, NDUFAF4, NDUFB10, NDUFB3, NDUFB4, NDUFB9, NDUFC2, NDUFS1, NDUFS2, NDUFS3, NDUFS4, NDUFS5, NDUFS6, NDUFS7, NDUFS8, NDUFV1, NDUFV2, NFS1, NINJ1, NIPSNAP1, NIPSNAP2, NLN, NLRX1, NNT, NPC1, NPR2, NUCB1, OAS2, OCIAD1, OCIAD2, ODR4, OGDH, OPA1, OSTM1, OTUB1, OXCT1, P3H1, P4HA1, PAM, PBXIP1, PC, PCDH18, PCK2, PCYOX1, PCYOX1L, PDHX, PDIA5, PDP1, PDPR, PEX14, PGRMC2, PHB1, PIEZO1, PIGT, PIGU, PIP4P1, PLA2G15, PLAT, PLBD2, PLD1, PLD3, PLGRKT, PLIN2, PLOD2, PLPP1, PLSCR3, PLXNA3, PLXNB1, PMPCB, POFUT2, POGLUT1, POMGNT1, PON2, PPA2, PPIC, PPOX, PPP1R7, PPT1, PRAF2, PRDX3, PRDX5, PRNP, PRSS23, PRXL2A, PSAP, PSPC1, PTDSS1, PTDSS2, PTGES2, PTPA, PTRH2, PTX3, PXDN, PYCR2, QPCTL, QSOX1, RAB11A, RAB11FIP5, RAB5B, RAB9A, RABAC1, RCN1, RDH10, RDH13, RDH14, RECK, RETSAT, REXO2, RHBDF1, RHOT2, RIDA, RINT1, RMDN1, RMDN2, RMDN3, RND3, RNF213, RNH1, RRAGA, RRBP1, SAMM50, SCARB2, SCARF2, SCCPDH, SCP2, SCRN1, SDF2, SDHA, SDHB, SEC11A, SEC22B, SERPINE2, SERPINH1, SFXN1, SFXN3, SGSH, SHISA4, SIAE, SIDT2, SIL1, SLC12A9, SLC17A5, SLC25A1, SLC25A11, SLC25A12, SLC25A13, SLC25A20, SLC25A22, SLC25A24, SLC25A3, SLC25A4, SLC25A42, SLC25A51, SLC26A11, SLC27A1, SLC30A7, SLC33A1, SLC35A2, SLC35A4, SLC35E1, SLC35F6, SLC38A7, SLC38A9, SLC41A3, SLC44A2, SLC49A4, SLC75A1, SLC9A6, SLC9D1, SMPD1, SMURF1, SNX11, SOD2, SPARC, SPG7, SPNS1, SPPL2B, SPR, SPRYD4, SQOR, SSBP1, SSR1, STARD3, STAT1, STAT2, STIM1, STOM, STOML2, STS, STX12, SUCLA2, SUCLG1, SUMF1, SUPV3L1, SURF1, SYNE2, SYNJ2BP, SYNPO, TAP1, TAP2, TAPBP, TBC1D10A, TCIRG1, TEX264, TGOLN2, TIMMDC1, TIMP3, TLR3, TM9SF1, TM9SF2, TM9SF3, TM9SF4, TMED1, TMED10, TMED2, TMED3, TMED4, TMED7, TMED9, TMEM106B, TMEM115, TMEM192, TMEM222, TMEM43, TMEM59, TMEM63A, TMEM65, TMEM87B, TMPPE, TOMM6, TOMM70, TPP1, TPST1, TRAM1, TRIM3, TRPM4, TRPV2, TSPO, TST, TTC17, TUFM, TXN2, UNC93B1, UQCC1, UQCC2, UQCRB, UQCRC1, UQCRC2, UXS1, VAMP5, VAT1, VCAM1, VDAC1, VDAC2, VKORC1, VPS39, VPS41, WASHC5, WFS1, WNT5A, XXYLT1, ZDHHC3, ZFPL1

Column: ACEL-24-e70141-s002.xlsx-Figure_5-Unnamed_7
Genes (628): A4GALT, AARD, ACE2, ACER2, ACKR3, ACKR4, ACKR5, ACTA1, ACVRL1, ADAMTS1, ADAMTSL3, ADCY4, ADCY8, ADGRA3, ADGRF5, ADGRG6, ADGRL3, ADGRL4, ADRA1B, AFAP1L1, AFF2, AGER, AKAP5, ALDH1A3, ALOX12, AMOTL1, AMOTL2, ANXA3, APCDD1, APLN, APLNR, AQP1, AQP5, ARHGAP20, ARHGAP28, ARHGAP29, ARHGEF12, ARHGEF15, ARHGEF17, ARHGEF26, ARHGEF5, ARMCX1, ARMCX4, ARPIN, ATOH8, ATP6V0E2, ATP8B1, ATP9A, B4GALT4, B9D1, BACE2, BATF2, BCAM, BCAR1, BCHE, BCL6B, BDNF, BEND7, BMP4, BMP6, BMPR2, BTBD3, BTG4, CACNG7, CADPS2, CALCRL, CALD1, CASP12, CAV1, CAV2, CAVIN1, CAVIN2, CAVIN3, CBR3, CCDC85A, CCN1, CCN2, CCND1, CD151, CD36, CD9, CD93, CDC42EP1, CDH13, CDH5, CDR2L, CEBPD, CEMIP2, CEP126, CGNL1, CH25H, CHN1, CHRM2, CHRM3, CHST2, CLDN18, CLDN5, CLEC14A, CLEC1A, CLEC1B, CLIC4, CLIC5, CLSTN2, CLU, CNGB1, COL4A2, COL4A3, COLEC10, COPZ2, COX4I2, COXFA4L2, CPE, CRIP2, CRISPLD1, CRYAB, CTHRC1, CTNND1, CTTNBP2NL, CXCL12, CXCL5, CXXC4, CYB561, CYP1A1, CYP26B1, CYTL1, CYYR1, DAAM2, DBNDD2, DCHS1, DDAH1, DDAH2, DDR2, DES, DHH, DISP2, DLC1, DLG2, DMTN, DMWD, DNM3, DRAXIN, DSP, DTNA, DUSP3, ECE1, ECSCR, EDN1, EFNA1, EHD2, ELFN1, EMCN, EML1, EMP2, ENG, ENHO, ENTREP1, EPAS1, EPB41L4B, EPHB4, EPHX3, EPM2A, EPN2, ERG, ESAM, ESR2, EVA1A, EVA1C, EXOC3L2, F11R, F5, FAM107A, FAM110D, FAM124A, FAM149A, FAM162B, FAM171A1, FAT4, FBLN5, FERMT2, FGD5, FGF1, FGFR2, FIGNL2, FILIP1, FJX1, FKBP9, FLRT3, FLT1, FMO1, FNBP1L, FOXC1, FOXF1, FSTL1, FZD4, FZD6, GALNT18, GAP43, GAS2L1, GAS6, GASK1B, GATA2, GATA6, GCHFR, GDPD1, GFI1B, GHR, GJA4, GJC1, GLB1L2, GLB1L3, GLP1R, GNA14, GNAZ, GNB5, GNG11, GP1BA, GP1BB, GP5, GP6, GP9, GPIHBP1, GRAMD2A, GRB10, GRP, GSTM2, GUCY1A1, GUCY1A2, GUCY1B1, GULP1, GXYLT2, HAPLN3, HECW2, HEPH, HEY1, HEYL, HIGD1B, HMGA2, HOGA1, HOXA2, HOXA3, HOXA4, HOXA5, HPCAL4, HPGD, HSPA12B, HSPB1, HSPB8, HUNK, HYAL2, ID1, IER3, IFI44, IGFBP2, IL34, IRAG1, ITGA1, ITGA2B, ITPRIPL2, JAM2, JCAD, JUP, KANK4, KAZN, KCNH1, KIF21A, KIF26A, KIF26B, KIT, KL, KLHDC8A, KLHL13, KLHL23, KLHL5, KRT8, LAMA1, LAMC2, LAYN, LBP, LDB2, LEPR, LGALSL, LHFPL6, LHX6, LIFR, LIMS2, LIPG, LIX1, LMCD1, LRG1, LRRC32, LRRC4C, LTBP1, LTBP2, LURAP1L, LUZP1, LY6G6C, LY6G6F, LYSMD2, LYVE1, LZTS2, MACROH2A2, MAGED2, MAGEH1, MAGI1, MAL2, MAOA, MAOB, MAP1B, MAP3K20, MAP6, MARVELD3, MB21D2, MBOAT2, MCAM, ME3, MECOM, MEGF6, MEGF8, MEIS2, MEOX1, MFAP2, MFAP3L, MFSD2B, MID2, MINDY4, MLPH, MMP15, MMP16, MMP28, MMRN1, MMRN2, MPIG6B, MPL, MPP2, MPZL1, MRAS, MSRB3, MTSS2, MUSTN1, MXRA7, MYCT1, MYH11, MYH14, MYL9, MYLK, MYO1B, MYOM1, MYRIP, NCALD, NCKAP1, NDN, NES, NFIB, NHERF2, NIBAN2, NIPAL2, NKAPL, NKD1, NKD2, NKX2-1, NOG, NOS3, NOSTRIN, NOVA2, NOX1, NPR1, NPR3, NR2F1, NR2F2, NREP, NRGN, NSG1, NTN1, NTN4, OCLN, OSBPL10, P2RX1, P2RY12, PABPC4L, PALLD, PALM2AKAP2, PALMD, PAM, PAQR4, PARD6G, PARVA, PARVB, PAWR, PCDH12, PCDH17, PCDH18, PCDH7, PCDHB10, PCDHB2, PCDHB3, PCDHB5, PCP4L1, PCYT1B, PDE3A, PDE5A, PDGFA, PDGFD, PDZD2, PDZK1IP1, PEG3, PF4, PGM5, PGR, PHACTR1, PHACTR2, PHLDA3, PHLDB2, PIMREG, PIR, PKIA, PKP4, PLAT, PLCE1, PLEKHG5, PLLP, PLPP1, PLS1, PLS3, PLSCR1, PLSCR2, PLSCR4, PLTP, PLVAP, PLXNA4, PODXL, POF1B, POSTN, PPBP, PPM1F, PPP1R14A, PRDM16, PREX2, PRICKLE1, PRICKLE2, PRKD1, PRKG1, PROKR1, PROSER2, PRRG1, PRSS23, PRX, PTGFRN, PTGS1, PTPRB, PTPRG, PTPRK, PTPRR, PTPRU, RAB13, RAB27B, RAB38, RADIL, RAI14, RAI2, RAMP2, RARRES1, RASAL2, RASD2, RASGEF1A, RASIP1, RASSF8, RASSF9, RBFOX2, RCAN2, REEP1, REP15, REPS2, RERG, RFX8, RGS5, RGS6, RHO, RHOC, RHOD, RHOJ, RILPL1, RIPPLY3, RND2, RNF144B, RNF152, ROBO4, RTKN2, RTL8A, RTL8B, RTP3, RUNX1T1, RYK, S100A1, S100A16, SAMD12, SAMD14, SAMD4A, SAMD5, SASH1, SCAMP1, SCEL, SCN3B, SCNN1B, SCRN1, SCUBE1, SEC14L3, SEC14L4, SELENOM, SELP, SEMA3A, SEMA3C, SEMA3E, SEMA3G, SERPINH1, SH3BGRL2, SH3D19, SH3GL2, SH3RF2, SH3TC2, SHE, SHISA4, SHROOM2, SHROOM4, SLC16A2, SLC16A9, SLC43A3, SLC6A2, SLC6A4, SLCO2A1, SMO, SNCG, SNRPN, SORBS3, SOX11, SOX17, SOX18, SOX7, SPARC, SPATS2, SPATS2L, SPEF1, SPIN4, SPRY4, SSPN, STK32A, STMN2, STON1, STOX1, SULF1, SYNM, SYNPO, SYNPO2, SYT7, SYTL4, TAL1, TCAF1, TCEAL1, TCEAL8, TCF23, TCIM, TEAD1, TEAD4, TEK, TEKT3, TGFB1I1, TGFB2, THBD, THSD1, THSD7A, TIE1, TINAGL1, TJP1, TLCD3B, TLL1, TM4SF1, TM4SF19, TMEFF1, TMEM100, TMEM204, TMEM252, TMEM40, TMEM44, TMEM45A, TMEM47, TMEM98, TMOD1, TMOD2, TMPRSS2, TNFSF10, TNS1, TNS2, TNS3, TOX3, TPBG, TPM2, TRARG1, TREML1, TRIL, TRIQK, TRPC3, TRPC6, TSLP, TSPAN12, TSPAN7, TSPAN8, TSPAN9, TTLL7, TUBB1, UACA, UNC45B, UPP1, VASH1, VCAM1, VEGFC, VSNL1, VWF, WASF3, WFDC1, WNT3A, WSCD1, WTIP, WWC1, WWTR1, YAP1, ZBTB46, ZFP37, ZNF235, ZNF423

Column: ACEL-24-e70141-s002.xlsx-Figure_5-Unnamed_11
Genes (437): ABI3BP, ACE, ACER2, ACKR3, ACKR5, ACVRL1, ADAMTS1, ADAMTS9, ADCY4, ADGRA3, ADGRF5, ADGRL2, ADGRL3, ADGRL4, AHR, ANTXR1, AOX1, APBB2, APCDD1, APLNR, AQP1, ARHGAP20, ARHGAP28, ARHGAP29, ARHGEF26, ARHGEF5, ARMCX1, ARMCX4, ATP6V0E2, ATP8B1, B3GALNT1, B3GNT3, B4GALT4, B9D1, BACE2, BATF2, BCAM, BMP4, BMP6, BMPR2, BNIP3, BTBD3, CADM1, CADPS2, CALCRL, CALD1, CASKIN2, CASP12, CAV1, CAV2, CAVIN2, CAVIN3, CCDC152, CCDC85A, CCNJL, CD151, CD34, CD36, CD93, CDC42EP1, CDH4, CDH5, CEMIP2, CHRM2, CHST7, CLDN5, CLEC14A, CLEC1A, CLEC1B, CLIC5, CLU, CNGB1, COL15A1, COL4A1, COL5A2, COL6A3, CPNE8, CRISPLD1, CSGALNACT1, CSRP2, CTHRC1, CTNND1, CTTNBP2, CX3CL1, CXCL12, CXXC4, CYB561, CYP26B1, CYP8B1, CYTL1, CYYR1, DCHS1, DDAH1, DHH, DISP2, DLL4, DOK4, ECSCR, EDIL3, EDN1, EDNRB, EFNA1, EFNB1, EFNB2, EHD2, EMCN, EMP1, ENG, ENPP4, ENPP5, EPAS1, EPHA4, EPHB4, ERBB2, ERG, ESAM, ESR2, ESRRG, EVA1A, FAM124B, FAM149A, FAM171A1, FAT4, FBLN5, FERMT2, FGD1, FKBP10, FKBP14, FKBP9, FLT1, FMO1, FNBP1L, FOXF1, FZD4, FZD6, GASK1B, GATA6, GDPD1, GHR, GJA4, GJA5, GJC1, GLB1L2, GLOD5, GLP1R, GNA14, GNG11, GOLM2, GP6, GPIHBP1, GPR4, GPX7, GRB10, GRP, GSTM2, GULP1, GXYLT2, HDX, HECW2, HEPH, HMCN1, HOXA2, HOXA3, HOXA5, HPCAL4, HPGD, HTR2A, HYAL2, IDO1, IFI44, IFT56, IL17RD, IL1R1, ILDR2, ITGA1, JAM2, JCAD, JUP, KANK4, KAZN, KCNH1, KIF26A, KIT, KL, KLHL5, LAMA1, LAMB2, LBP, LDB2, LEPR, LGALSL, LHX6, LIFR, LIMA1, LIPT2, LMCD1, LOXL2, LRRC32, LRRC3B, LRRC8B, LTBP1, LURAP1L, LUZP1, LXN, LY6S, LYSMD2, LYVE1, MAGED1, MAGED2, MAL, MAOA, MAOB, MARVELD1, MBOAT2, MCAM, MCTP1, MEGF6, MEIS2, MEST, METTL24, MICAL2, MID2, MMP15, MMP16, MMP28, MMRN2, MORC1, MPIG6B, MPL, MRAS, MSRB3, MSX1, MTSS2, MYCT1, MYL9, MYZAP, NBEA, NCALD, NCKAP1, NDN, NECTIN3, NFIA, NFIB, NHERF2, NHSL1, NIPAL2, NOS3, NPR1, NPR3, NR2F2, NR5A2, NSG1, NTN1, NTN4, NTRK2, NYNRIN, OCLN, OLFM2, OSMR, OTC, P3H4, PAM, PCDH12, PCDH17, PCDH7, PCDHB14, PCDHB15, PCDHB2, PCDHB4, PCDHB7, PCDHB9, PCDHGC3, PCP4L1, PCSK5, PDE3A, PDGFD, PGR, PKIA, PLAT, PLOD2, PLPP1, PLPP3, PLS3, PLSCR2, PLSCR4, PLTP, PLVAP, PMP22, PODXL, POGLUT3, PON3, PPBP, PREX2, PRICKLE2, PRKD1, PRRG1, PRSS23, PTGFRN, PTPRB, PTPRG, PTPRK, PTPRM, PXDN, RAB27B, RAB34, RAMP2, RASAL2, RASSF9, REEP1, RHOJ, RHPN2, RIPPLY3, RNF144B, RO60, ROBO4, RTL8A, RTL8B, RTP3, S100A16, SAMD12, SAMD5, SCARB1, SCN3B, SCN7A, SCUBE1, SELENOP, SELP, SEMA3C, SEMA3F, SEMA3G, SEMA6A, SEMA6D, SERPINH1, SFRP1, SGCE, SH3BP4, SH3TC2, SHE, SHISA4, SHROOM4, SLC16A2, SLC16A9, SLC18B1, SLC1A1, SLC24A4, SLC2A10, SLC2A13, SLC43A3, SLC44A1, SLC6A2, SLCO2A1, SMAD9, SMIM1, SORBS3, SOX17, SOX18, SOX7, SPARC, SPARCL1, SPATS2L, SPIN4, SPNS2, SPRY4, ST6GALNAC2, STARD13, STC1, STK32A, STMN2, STOM, SULF1, SUSD2, SYT13, SYT15, TAL1, TBX3, TBX4, TCAF1, TCAF2, TCF23, TCIM, TEAD4, TEK, TFPI, TGFA, TGFB1I1, THBD, THBS4, THSD1, TIE1, TIMP3, TINAGL1, TJP1, TLCD3A, TLCD3B, TLL1, TLR3, TM4SF1, TMEFF1, TMEM100, TMEM200B, TMEM221, TMEM252, TMEM47, TMEM70, TMOD2, TMTC1, TMTC2, TMTC3, TNC, TNFSF10, TOX3, TREML1, TRIM2, TSPAN12, TSPAN15, TSPAN18, TSPAN7, TSPAN8, TSPAN9, TTLL7, TUBB1, UNC45B, UPP1, USP43, VANGL1, VEGFC, VSTM5, VWF, WFDC1, WSCD1, WWTR1, YAP1, ZCCHC14, ZFP37, ZKSCAN7, ZNF235, ZNF423

Column: ACEL-24-e70141-s002.xlsx-Figure_5-Unnamed_16
Genes (284): ACER2, ACKR3, ACKR5, ACVRL1, ADAMTS1, ADCY4, ADGRA3, ADGRF5, ADGRL3, ADGRL4, APCDD1, APLNR, AQP1, ARHGAP20, ARHGAP28, ARHGAP29, ARHGEF26, ARHGEF5, ARMCX1, ARMCX4, ATP6V0E2, ATP8B1, B4GALT4, B9D1, BACE2, BATF2, BCAM, BMP4, BMP6, BMPR2, BTBD3, CADPS2, CALCRL, CALD1, CASP12, CAV1, CAV2, CAVIN2, CAVIN3, CCDC85A, CD151, CD36, CD93, CDC42EP1, CDH5, CEMIP2, CHRM2, CLDN5, CLEC14A, CLEC1A, CLEC1B, CLIC5, CLU, CNGB1, CRISPLD1, CTHRC1, CTNND1, CXCL12, CXXC4, CYB561, CYP26B1, CYTL1, CYYR1, DCHS1, DDAH1, DHH, DISP2, ECSCR, EDN1, EFNA1, EHD2, EMCN, ENG, EPAS1, EPHB4, ERG, ESAM, ESR2, EVA1A, FAM149A, FAM171A1, FAT4, FBLN5, FERMT2, FKBP9, FLT1, FMO1, FNBP1L, FOXF1, FZD4, FZD6, GASK1B, GATA6, GDPD1, GHR, GJA4, GJC1, GLB1L2, GLP1R, GNA14, GNG11, GP6, GPIHBP1, GRB10, GRP, GSTM2, GULP1, GXYLT2, HECW2, HEPH, HOXA2, HOXA3, HOXA5, HPCAL4, HPGD, HYAL2, IFI44, ITGA1, JAM2, JCAD, JUP, KANK4, KAZN, KCNH1, KIF26A, KIT, KL, KLHL5, LAMA1, LBP, LDB2, LEPR, LGALSL, LHX6, LIFR, LMCD1, LRRC32, LTBP1, LURAP1L, LUZP1, LYSMD2, LYVE1, MAGED2, MAOA, MAOB, MBOAT2, MCAM, MEGF6, MEIS2, MID2, MMP15, MMP16, MMP28, MMRN2, MPIG6B, MPL, MRAS, MSRB3, MTSS2, MYCT1, MYL9, NCALD, NCKAP1, NDN, NFIB, NHERF2, NIPAL2, NOS3, NPR1, NPR3, NR2F2, NSG1, NTN1, NTN4, OCLN, PAM, PCDH12, PCDH17, PCDH7, PCDHB2, PCP4L1, PDE3A, PDGFD, PGR, PKIA, PLAT, PLPP1, PLS3, PLSCR2, PLSCR4, PLTP, PLVAP, PODXL, PPBP, PREX2, PRICKLE2, PRKD1, PRRG1, PRSS23, PTGFRN, PTPRB, PTPRG, PTPRK, RAB27B, RAMP2, RASAL2, RASSF9, REEP1, RHOJ, RIPPLY3, RNF144B, ROBO4, RTL8A, RTL8B, RTP3, S100A16, SAMD12, SAMD5, SCN3B, SCUBE1, SELP, SEMA3C, SEMA3G, SERPINH1, SH3TC2, SHE, SHISA4, SHROOM4, SLC16A2, SLC16A9, SLC43A3, SLC6A2, SLCO2A1, SORBS3, SOX17, SOX18, SOX7, SPARC, SPATS2L, SPIN4, SPRY4, STK32A, STMN2, SULF1, TAL1, TCAF1, TCF23, TCIM, TEAD4, TEK, TGFB1I1, THBD, THSD1, TIE1, TINAGL1, TJP1, TLCD3B, TLL1, TM4SF1, TMEFF1, TMEM100, TMEM252, TMEM47, TMOD2, TNFSF10, TOX3, TREML1, TSPAN12, TSPAN7, TSPAN8, TSPAN9, TTLL7, TUBB1, UNC45B, UPP1, VEGFC, VWF, WFDC1, WSCD1, WWTR1, YAP1, ZFP37, ZNF235, ZNF423
